Gene lists read by software from the paper's tables and supplementary files (Rummagene). Names were converted to human gene symbols, whatever the organism studied; row order is not kept.

Genes (22): ALPK2, BAG2, BAX, CAV1, CCNA2, CCND1, CCNE2, CDC25A, CDC6, CDKN2B, DEPDC1, E2F1, E2F8, EGR1, GAPDH, GNA13, IGFBP1, KRAS, NRG1, RAP2A, SOS1, TXNIP
Column: 41419_2021_3947_MOESM3_ESM.docx-0-Gene
Caption: Lentivirus transfected cells EJ, T**2**  Table S2

Paper: PMC8249393
